Paper: PMC11143965
Source: Rummagene, which extracts columns of genes from supplementary tables. Genes are given as human symbols even where the study used another organism, and not in the table's order.

Column: jciinsight-9-168826-s028.pdf-0-Candidate
Genes (6): AREG, GLI1, GPR68, JAG1, TGFA, WNT5A

Column: jciinsight-9-168826-s029.xlsx-ResultTable_SC_FBvsvSC_FB_NewVe-genes
Genes (181): ACAN, ACSBG1, ACTC1, ADAMTS14, ADAMTSL3, ADGRD1, ADH1B, AKR1B15, ALDH1A1, AOX1, AREG, ARPP21, ASPN, ATOH8, AZIN2, BDKRB1, BDKRB2, C11orf87, C11orf96, C1QTNF1, C3orf80, CACNA2D3, CAPS, CAVIN2, CCDC80, CCDC85A, CCL11, CCL7, CD22, CD82, CDX1, CEMIP, CHRNA9, CHST9, CILP, CITED2, CLDN14, CLEC2L, CLEC3B, CLIC3, CMKLR2, COL10A1, COL11A2, COL6A3, COL7A1, CPNE7, CRYBA2, CSF2RB, CXCL14, DAPK1, DCLK3, DES, DHRS3, DKK1, DLX2, DRAXIN, DTX4, EDARADD, EDNRA, EFEMP1, ELOVL3, F2RL1, FAM216B, FAM43B, FMN2, FOXS1, FRAS1, FST, GFPT2, GGT5, GJB2, GLDN, GLI1, GNA15, GPR68, GREM2, GRIK3, GUCY1A1, HAPLN1, HEYL, HSD11B1, HSPB7, IBSP, ICAM1, ICAM5, ICOSLG, IGFBP3, IGFBP5, IL1B, IL33, IL4I1, IL6, INHBE, INMT, ISLR2, JAG1, KALRN, KCNQ5, KIF21B, KIT, KRT14, KRT19, KRT3, LHX9, LIPG, LOC102723996, LRRC18, LRRN4CL, LYPD6B, MAG, MAP3K5, MBP, MEGF10, MYH2, MYPN, NKD2, NPAS1, NTRK1, OSR1, OTOGL, OXTR, PADI2, PDE1A, PDGFRB, PECAM1, PLPPR4, PLPPR5, PLXDC1, PODXL, POU2F2, PPP1R1C, PRDM1, PRR15, PSG4, PSG5, PTGDR, PTGIS, PTHLH, PTPRB, PTX3, RAP1GAP, RASL10B, RASL12, RGS16, RGS2, RGS7, RGS7BP, RIMS1, RNF152, S1PR1, SAMD11, SERPINA9, SERPINB7, SH2D2A, SH2D4A, SLAMF8, SLC1A3, SLC1A7, SLC38A4, SLC6A7, SPINT2, ST6GAL2, SUSD4, SVEP1, TDO2, TGFA, TGFB3, TIMP4, TMEM132E, TMEM26, TMEM51, TNFAIP3, TNFAIP6, TNFSF10, TNNI1, TNXB, TSPAN9, UBE2QL1, VSIR, WNT5A, ZC3H12A
